Paper: PMC10644551 (part 1 of 2)
Gene lists read by software from the paper's tables and supplementary files (Rummagene). Names were converted to human gene symbols, whatever the organism studied; row order is not kept.

Column: 12915_2023_1761_MOESM1_ESM.xlsx-Table_S6a-Unnamed_15
Caption: °C, pCO2 ~ 400 μatm, (iii) ocean acidification ‘high CO2’ (29 °C, pCO2 ~ **1**)  Additional file 1: Table S1. Seawater physicochemical parameters in the experimental setups for (N=24) L. dimidiatus and (N=24)A. leucosternon individuals exposed to four conditions: one i) control with present day environmental conditions (29 °C, pH 8.1, pCO2 ~ 400 μatm), ii) warming scenario referred to as elevated ‘warming (32 °C, pH 8.1, pCO2 ~400 μatm), iii) ocean acidification referred to as ‘high CO2’ (29 °C, pH 7.7, pCO2 ~1000 μatm) and a combined condition of iv)‘warming & high CO2’ (32 °C, pH 7.7, pCO2 ~1000 μatm). These parameters follow the IPCC’s RCP scenario 8.5. Table S2. Individual brain dissections data for L. dimidiatus and A. leucosternon for each environmental condition. Brain regions dissected: forebrain (FB), midbrain (MB) and hindbrain (HB). Standard length (SL) and Weight (W) is provided for each individual used in the study. Table S3a. Behavioural trial data for each aquarium setup for individuals of L. dimidiatus and A. leucosternon assigned for control, warming, high CO2 and warming & high CO2. NCBI Biosample accession numbers of behavioural trials are provided. Table S3b. Analysis of Deviance Table (Type II tests) for each behavioural attribute tested during behavioural trials between L. dimidiatus and A. leucosternon. Significant values (*) considered with a p<0.05.Table S3c. Contrast of the post hoc multiple comparisons based on environmental conditions tested: Control, high CO2, warming and warming & high CO2. Significant values (*) considered with a p<0.05. Table S4. Enriched Gene Ontology (GO) terms for the differentially expressed genes shared among conditions of warming, high CO2 and warming & high CO2 for L. dimidiatus (N=672). Table S5. Enriched Gene Ontology (GO) terms for the differentially expressed genes shared among conditions of warming, high CO2 and warming & high CO2 for A. leucosternon (N=30). Table S6a. Specific Enriched Gene Ontology (GO) terms expressed for L. dimidiatus during the warming condition. Table S6b. Enriched Gene Ontology (GO) terms expressed the Forebrain region (FB) of L. dimidiatus during the warming condition. Table S6c. Enriched Gene Ontology (GO) terms for the Midbrain region (MB) of L. dimidiatus during the warming condition. Table S7. Specific Enriched Gene Ontology (GO) terms expressed for A. leucosternon during the warming condition. Table S8. Specific Enriched Gene Ontology (GO) terms expressed for L. dimidiatus during the high CO2 condition. Table S9. Specific Enriched Gene Ontology (GO) terms expressed for A. leucosternon during the high CO2 condition. Table S10a. Differential expressed genes found for L. dimidiatus during the warming &high CO2 condition (4581). Table S10b. Specific Enriched Gene Ontology (GO) terms expressed for L. dimidiatus during the warming & high CO2 condition. Table S11. Specific Enriched Gene Ontology (GO) terms expressed for A. leucosternon during the warming & high CO [...]
Genes (789): AADAT, ABCC3, ABCC4, ABHD3, ABI1, ABI2, ABL2, ABRA, ABT1, ACACB, ACAT1, ACOT2, ACSS2, ADAT3, ADCY9, ADIPOR2, AEBP2, AFF4, AGK, AHCTF1, AIDA, AIFM1, AIG1, AKAP9, AKT2, AKT3, ALDOB, ALG1, ALS2, AMER2, ANXA11, AP1AR, AP1S1, AP4S1, APBA2, APEH, APOF, ARF6, ARL16, ARL2, ARMC6, ASB2, ASB5, ASH1L, ATAD5, ATMIN, ATN1, ATP5MG, ATP5PF, ATP5PO, ATRN, ATRX, BAG5, BBS1, BBS5, BCAP29, BCAR1, BCR, BICD2, BIRC6, BLOC1S1, BMP2, BNIP1, BOLA1, BPNT1, BPTF, BRCC3, BRD3, BRPF3, BRSK2, BRWD3, BTD, BTK, C9orf78, CAP1, CAPG, CASP1, CBL, CBX1, CBX4, CBX8, CCDC3, CCKAR, CCN2, CCNC, CCND1, CCND2, CCNG1, CCP110, CCR9, CCZ1, CD22, CD9, CDC42EP4, CDC73, CDK17, CDKL5, CDYL2, CELF2, CENPF, CEP78, CHD1L, CHD6, CHD8, CHD9, CHMP3, CHTF8, CHUK, CIPC, CISD3, CLCN4, CLIC4, CLRN1, CLVS1, CNOT4, CNPY3, CNTN3, CNTRL, COA3, COA8, COG2, COG4, COG5, COP1, COPE, COQ7, CORO6, COX11, COX16, CPEB2, CPNE3, CPSF2, CPSF3, CRHR2, CRIP2, CROCC, CRTC2, CSN3, CSNK2B, CSRP2, CTU1, CTU2, CUL4B, CUL5, CUTA, CXXC1, CYCS, DAB1, DACT2, DAG1, DAO, DBR1, DCAF8, DCAKD, DCC, DCLK2, DCN, DCPS, DCTN4, DCTN6, DCX, DDIT3, DDX27, DDX49, DEDD, DESI2, DFFB, DGKB, DGKQ, DHDH, DIDO1, DLG4, DMAP1, DNM2, DOCK3, DPM1, DSCAM, DTD1, DTNB, DTX3, DTX4, DUS4L, DYRK2, E2F6, E4F1, ECE1, ECSIT, EDN2, EEF1D, EEF2, EGFL7, EGR4, EHMT1, ELK4, ELL, ELL2, ENPP5, EPHA2, EPHA8, EPHB2, EPHB3, EPN3, ERH, ESF1, ESS2, ESYT1, ETNK1, ETV1, EVA1B, EXOC1, EXTL2, EYA3, FABP2, FABP7, FADD, FADS2, FAM3C, FARP1, FAT3, FBH1, FBXL3, FBXO41, FBXW9, FGF14, FITM2, FJX1, FKBP7, FKTN, FLCN, FLNC, FLOT2, FMNL1, FMNL2, FMR1, FN1, FOSL2, FOXJ3, FOXK1, FOXK2, FSD1L, FTO, FURIN, FXYD5, FYB1, FYCO1, FYN, FZD3, FZD8, FZR1, GABPA, GBA2, GCC2, GGA1, GLIS2, GLMN, GLOD4, GLRX2, GNB1, GNL1, GOLT1B, GOSR1, GOSR2, GP9, GPC6, GPD2, GPN1, GPR12, GPR37, GPRIN2, GPS2, GPSM1, GPX1, GREM1, GRID1, GRID2, GRM4, GRM5, GRM8, GSTK1, GTF2B, GYS2, HAUS1, HBS1L, HCFC1, HCN2, HCN4, HDAC4, HDAC5, HDGF, HELQ, HELT, HERC1, HERC2, HES5, HEY1, HGF, HIC2, HINT2, HIP1, HIPK1, HIPK2, HOOK3, HSF2, HTD2, HTRA2, HTT, IAPP, ID1, ID4, IDH3A, IDH3B, IDH3G, IER5L, IFT54, IFT56, IFT57, IGF1R, IKZF5, ILKAP, ING5, INSR, INTS8, IPO13, IRF1, IRS2, ISCA2, ITPKB, JAG2, JAZF1, JMJD4, JMJD7, JPH3, KALRN, KAT6A, KAT7, KCNB1, KCNC1, KCND3, KCNG2, KCNH2, KCNH6, KCNJ3, KCNT2, KDM6B, KHK, KIF1A, KIF25, KIF2A, KIF5A, KIT, KLF15, KLF6, KLF9, KLHL3, KLHL7, LAMP1, LARP1, LARP7, LATS1, LATS2, LCA5, LCMT1, LCOR, LCORL, LDHD, LEO1, LGI1, LITAF, LMBRD1, LMO1, LMO2, LMO7, LMTK3, LNX2, LPIN2, LRBA, LRCH3, LRP1, LRP10, LRP1B, LRP4, LRTM1, LRTM2, LSM11, LSM3, LYAR, LZTS1, MACF1, MAFA, MAFB, MAFK, MAGI2, MAK16, MAML1, MAP7, MAPK3, MAST1, MATR3, MBD3, MBD5, MBTD1, MC4R, MCM4, MCM5, MDGA1, MDM2, MED16, MED17, MED30, MEMO1, MESD, METRN, MEX3A, MFSD1, MGST3, MIDN, MIEF1, MIER2, MIER3, MIGA2, MITD1, MKNK2, MKS1, MLLT1, MLLT6, MLXIP, MMP17, MOCS1, MORN4, MPC1, MPC2, MPRIP, MRE11, MSH3, MTMR1, MTMR7, MTUS2, MYC, MYCBP, MYH11, MYH9, MYO10, MYO15A, MYO1C, MYT1L, NBR1, NCK2, NCOA2, NCOA3, NCOR1, NDC80, NDOR1, NDRG3, NEK2, NEK3, NEK6, NFIX, NHEJ1, NLGN1, NLRP3, NMT2, NOD2, NOL8, NPAS2, NPY2R, NR2C1, NR2C2, NR2E1, NRCAM, NSD1, NSD2, NSMF, NTNG2, NUBP1, NUP35, NUP98, OCLN, OGA, OGT, OLIG1, OMG, ONECUT1, OPLAH, OPRK1, OPRM1, OTOF, OTUB2, OTUD3, OXA1L, P2RY12, PACS2, PAK2, PAK4, PALMD, PANK1, PAOX, PARD3B, PARG, PARP1, PAX6, PBX2, PCCA, PCGF1, PCGF6, PCID2, PDCD4, PDE12, PDE4A, PDE4B, PDS5A, PELI1, PELO, PHF1, PHF12, PHRF1, PIAS1, PIGF, PIGV, PKN2, PLCG1, PLCH2, PLD1, PLD3, PLRG1, PLS1, PMPCB, POLR2I, POLR2J, POLR3K, PORCN, PPARA, PPIC, PPIG, PPIL4, PPM1D, PPP4R3A, PRAM1, PRDM2, PRDM9, PRDX3, PRKAG2, PRPF3, PRPF31, PSD, PSMF1, PTCD1, PTH2, PTPRE, PTPRF, PTPRS, PTTG1, PURA, PUS3, PYURF, QDPR, RAB3D, RAB5B, RAB6A, RABL6, RAD1, RAD18, RAD9A, RAF1, RALY, RALYL, RAMP3, RAP2B, RASD1, RB1CC1, RBBP8, RBM20, RBM25, RBM34, RBM38, RBM45, RCN1, RDH12, RERE, RFC5, RHAG, RHBG, RHOF, RHOT1, RIMS1, RIOK1, RIOK2, RNF31, RNF34, RNF38, RNH1, ROBO2, RORA, RPP21, RRAGD, RTF2, RUFY3, RYR1, RYR2, RYR3, S1PR1, SALL3, SAT1, SBDS, SBK1, SCAP, SCARF1, SCN2A, SCN8A, SCO1, SCRT1, SCYL2, SDC4, SELENOS, SENP1, SERPINF1, SESN1, SETD2, SEZ6, SGCZ, SGPP1, SH2B2, SHQ1, SIAH1, SIK2, SIN3A, SLA2, SLC24A3, SLC30A5, SLC32A1, SLC33A2, SLC37A4, SLC44A1, SLC44A2, SLC61A1, SLC66A1, SLIT1, SLIT2, SMAD2, SMAD3, SMAD4, SMARCB1, SMC3, SMC5, SMG1, SMG6, SMN1, SMOX, SMU1, SNAP91, SNX27, SNX29, SNX9, SOCS2, SOCS6, SORT1, SOX6, SP3, SP8, SPAG9, SPECC1L, SPNS1, SRPK2, SRPX2, SRSF2, SSU72, ST6GAL2, STC1, STING1, STK36, STK38, STK40, STRBP, STRN, STT3B, SUGP1, SUMF2, SUPT4H1, SUPV3L1, SURF4, SV2C, SYN2, SYPL1, SYT1, SYTL5, TACO1, TAF5L, TAF9, TANC1, TAOK1, TBC1D32, TBCC, TBCE, TBCEL, TCF15, TDG, TEN1, TERF2, TESK2, TFAP4, TFRC, TGIF2, THAP1, THAP5, TIAM1, TIMM23, TIMM29, TIMM44, TKT, TLE5, TLK2, TLR1, TLX3, TMF1, TMIE, TMOD1, TNFAIP3, TNIK, TOB1, TOP2A, TPD52L2, TPK1, TPPP, TPR, TPRN, TRA2A, TRAF6, TRAK1, TRIB1, TRIP12, TRIP4, TRMO, TRPM1, TRPM3, TRPM6, TRPS1, TRUB2, TSC1, TSR3, TSTD3P, TTC31, TUFM, TXNRD2, TYW3, UBB, UBE2F, UBE2H, UBR3, UBR4, UCP2, UFSP1, UHMK1, ULK1, UNC79, UNK, UPF2, UQCRB, UQCRC2, UTP15, UVRAG, UXT, VAT1L, VAV1, VEZF1, VPS16, VPS45, VPS72, VSX2, WAC, WASL, WDR12, WDR13, WDR83, WHRN, WNK2, XRCC3, XRN1, XYLT2, YBEY, YJU2, YPEL2, YRDC, ZBTB48, ZBTB5, ZC3H4, ZCRB1, ZIC1, ZMYM4, ZNRF1, ZW10

Column: 12915_2023_1761_MOESM1_ESM.xlsx-Table_S7-Unnamed_15
Genes (1125): AAK1, ABCA3, ABCC12, ABCC8, ABCD2, ABHD8, ACAP2, ACAP3, ACBD4, ACKR3, ACOT9, ACSL6, ACTB, ACY1, ADARB1, ADAT2, ADCY2, ADCY3, ADCY6, ADIPOR1, AFF2, AGAP3, AGO4, AIMP1, AIMP2, AJAP1, AKAP1, AKT2, AKT3, ALDH2, ALYREF, AMD1, AMPH, ANAPC10, ANK1, ANK2, ANK3, ANO1, ANO3, ANXA4, AP1G1, AP2A1, AP2B1, AP3B2, AP3M2, AP4M1, APBB1, APC2, APTX, AQR, ARAP1, ARF3, ARL4A, ARL6, ARL8A, ARL8B, ARMC6, ARNT, ARNT2, ARPC4, ARPC5, ARRB1, AS3MT, ASGR1, ASH1L, ASH2L, ASPNAT, ASTN1, ATAD2, ATCAY, ATF6B, ATF7IP, ATG13, ATMIN, ATOH1, ATP5MG, ATP5PD, ATP5PF, ATP6V0A1, ATP6V1D, ATP6V1F, ATP9A, ATR, AUP1, AURKAIP1, AURKB, AXIN1, AZI2, AZIN1, BAHD1, BAX, BAZ2B, BBX, BCAS3, BCAT1, BHMT, BICD1, BICD2, BIN1, BLMH, BMPR2, BPHL, BRD3, BRD4, BRD9, BRSK2, BSN, BTF3, BTG1, BTG3, BUD31, C1QL1, C1QL3, C5orf15, C9orf78, CAAP1, CAB39, CADM1, CADM2, CALN1, CALR, CARM1, CASP3, CASP9, CBX2, CBX6, CBX7, CCM2, CCN2, CCNB1, CCNH, CCNL1, CCNQ, CCSAP, CCZ1, CD68, CDC20, CDC23, CDC42BPA, CDH11, CDIP1, CDK14, CDK16, CDK17, CDK19, CDK7, CDK8, CDO1, CDS1, CELF1, CELF2, CELF4, CELF5, CENPK, CEP97, CHD4, CHD6, CHD7, CHD8, CHD9, CHKA, CHST8, CHUK, CIAO3, CIB2, CIC, CILK1, CLCN3, CLIC4, CLINT1, CLK2, CLOCK, CLSTN1, CLSTN3, CLVS2, CNBP, CNGA3, CNNM1, CNNM4, CNOT6, CNOT9, CNTN2, COG1, COG2, COG8, COPB1, COPS5, COPS7A, COQ2, COQ7, COQ8A, COX5A, COX5B, COX6A1, CPEB4, CPLX1, CPSF1, CPSF2, CPSF4, CPXM1, CREB1, CRIPT, CRK, CRKL, CRTC1, CRY1, CRYAB, CSDC2, CSN3, CSPG5, CTBP2, CTCF, CTIF, CTR9, CUL2, CUL4B, CWC22, CXXC1, CXXC5, CYLD, CZIB, DAG1, DCAF8, DCK, DCLK1, DCP2, DCTN6, DCUN1D4, DCXR, DDB1, DDHD1, DDIT4, DDX20, DDX3X, DDX41, DDX42, DDX52, DDX54, DDX56, DGAT1, DGKB, DGKE, DGKH, DGKK, DHRS4, DHX34, DHX35, DHX40, DLG4, DMD, DNAJC19, DNAL1, DNM1L, DNPEP, DOC2B, DOCK3, DPF3, DPH5, DPH7, DPP6, DRAM2, DRG2, DSCC1, DTNB, DTWD1, DTWD2, DTX1, DTX3L, DUS3L, DUS4L, DUT, DVL3, DXO, DZIP3, EBF3, EDC3, EDIL3, EDN2, EEA1, EEF1A1, EEF1B2, EEF1G, EEF2, EFL1, EFR3A, EFR3B, EGLN2, EGR4, EHD3, EIF2A, EIF2D, EIF3D, EIF3F, EIF3G, EIF3K, EIF3L, EIF3M, ELAVL1, ELK4, ELMO1, ELMO2, ELOB, ELOC, ELP1, ELP2, EMC3, EMG1, ENAH, ENC1, ENPP5, ENSA, EPAS1, EPHA5, EPN2, ERAP2, ERBB3, ERC2, ERCC1, ERCC2, ERCC6, ERF, ERN1, ERO1B, EVI5L, EWSR1, EXOC1, EXOC4, EXOC6, FARP1, FAT2, FAT4, FBF1, FBH1, FBXL3, FBXO41, FBXO7, FBXO9, FDX1, FEZ2, FGD3, FGD6, FGF12, FGF9, FKBP3, FKBP5, FLOT2, FMN2, FMNL2, FNDC5, FNTB, FOS, FOXJ3, FOXK1, FOXO3, FRG1, FRMD5, FSCN1, FSHR, FTO, FZD9, FZR1, G3BP2, GAS7, GATA2, GATD1, GCC2, GFPT1, GGA1, GGCT, GGH, GLMN, GLYR1, GNAO1, GNB1L, GNL3L, GNS, GOLM1, GON4L, GOSR1, GPC1, GPC6, GPHN, GPM6A, GPM6B, GPN3, GPR12, GPX1, GPX4, GRHL1, GRHPR, GRIA1, GRIA2, GRIA3, GRIA4, GRIK5, GRINA, GRK4, GRK5, GRK6, GRM3, GRM5, GRSF1, GSK3A, GSTK1, GSTM3, GSX1, GTF2B, GTPBP4, H2AZ1, HACD3, HAT1, HDAC4, HDAC5, HDAC6, HDC, HDHD2, HECW1, HECW2, HERC1, HERC2, HERC4, HEY1, HEYL, HGS, HIF1A, HINT1, HINT2, HIPK1, HIPK3, HK1, HLF, HMGB2, HMOX2, HNRNPC, HNRNPK, HPF1, HPS5, HSD17B10, HSF2, HSPA8, HTD2, HTR1B, HYPK, ID1, IDH3G, IDI1, IFIH1, IFT22, IFT25, IGBP1, IGF2R, ILKAP, IMP4, IMPA1, INKA2, INTS12, INTS7, INTS8, IP6K1, IP6K2, IPMK, IPO13, ISM1, ITCH, ITFG2, ITM2A, ITPKB, ITSN1, JADE2, JAK2, JAZF1, JMY, JUNB, JUND, KALRN, KANK4, KAT5, KAT6A, KAT8, KCNA1, KCNA2, KCNC1, KCND3, KCNH7, KCNJ1, KCNJ3, KCNK1, KCNK2, KCNN2, KCNN4, KDM2A, KDM6A, KIF1A, KIF1B, KIF22, KIF2A, KIF3B, KIF3C, KIF5A, KIF5C, KLC1, KLF13, KLF5, KLF7, KMT5A, KMT5B, KPTN, KRIT1, KTI12, L1CAM, LAMP1, LASP1, LDHD, LEO1, LGI1, LIN7A, LMLN, LMNB2, LMO4, LNX2, LONP2, LPIN2, LRP1, LRP3, LRP8, LRRC4, LSAMP, LSG1, LSM1, LSM7, LUC7L, LYAR, LYL1, LYPD1, LYRM7, MAFG, MAK16, MAP1B, MAPDA, MAPK1, MAPT, MAST3, MAST4, MBNL3, MBTD1, MCF2L, MCL1, MCTP1, MDGA2, MECP2, MED1, MED11, MED12, MED16, MED17, MED24, MED27, MED29, MED6, MED7, MED8, MEPCE, MFN2, MGAT3, MIB1, MIB2, MID2, MIER3, MIF, MKLN1, MKRN2, MLF2, MLH1, MLLT10, MLST8, MMP16, MNT, MOB1B, MOCS3, MON2, MORN4, MOSMO, MPRIP, MRC1, MRPL58, MRTFB, MSH2, MSRB3, MTDH, MTG1, MTG2, MTMR9, MTSS1, MYG1, MYH10, MYL6, MYLK, MYNN, MYO5A, MYO5B, MYO6, MYT1, MYT1L, NAA20, NAA60, NACC1, NAGA, NAGPA, NASP, NBEA, NBR1, NCALD, NCAM1, NCAM2, NCAN, NCBP2, NCF4, NCK1, NCK2, NCKAP1, NCOA2, NCOA5, NCOR2, NDRG2, NDRG4, NDST2, NEFH, NEGR1, NELFE, NET1, NFASC, NFE2, NFIX, NFKBIA, NFS1, NFYB, NGDN, NGLY1, NIPBL, NIT2, NKAPL, NLGN2, NLGN3, NLRC3, NLRP3, NMI, NMT2, NONO, NOP2, NOP56, NOS1, NOSIP, NOVA1, NPM1, NPRL2, NPRL3, NPTX1, NR3C1, NR4A1, NR4A3, NRAP, NRBP2, NRCAM, NRG2, NRP2, NSD1, NSF, NSUN5, NTRK2, NUBPL, NUCB2, NUCKS1, NUDT21, NUDT3, NUMA1, NUP43, NUP54, NUP62, NUP85, NUTF2, NYAP2, OAZ1, OAZ2, OGA, OLFM1, OLIG1, OMG, OPRM1, OSBP2, OXA1L, OXR1, OXSR1, P4HA1, P4HA2, P4HTM, PABPC1, PACS1, PACS2, PAFAH1B1, PAM16, PAN2, PARL, PBK, PCBP3, PCDH1, PCDH7, PCGF1, PCGF2, PCID2, PCLO, PCM1, PDCD2, PDCD5, PDE2A, PDE3A, PDE4A, PDE4D, PDGFA, PDIA4, PDPR, PDXK, PDZD2, PEAK1, PELO, PEX1, PEX16, PEX26, PFDN1, PFDN4, PFDN6, PGK1, PGM1, PHF1, PHF14, PHF5A, PHIP, PI4KA, PIAS2, PID1, PIGC, PIGM, PIGT, PIN4, PKN2, PLCB1, PLCB4, PLCH2, PMPCB, PMS2, PNKP, PNO1, PNPO, POLH, POLR2B, POLR2D, POLR2L, POLR3B, POLR3C, POLR3F, POMT1, POMT2, POP7, PPIB, PPIL1, PPIP5K1, PPM1A, PPM1G, PPP1CB, PPP1R2, PPP6R2, PPWD1, PRDM2, PRDX6, PREP, PRKN, PRKRA, PSIP1, PSMD3, PSMD4, PSMD7, PSMD9, PSME1, PSME3IP1, PTCD1, PTCD3, PTGR3, PTPRA, PTPRF, PTPRK, PTPRM, PTPRO, PTPRS, PUDP, PUF60, PURA, QKI, RAB14, RAB19, RAB23, RAB2A, RAB30, RAB3A, RAB3C, RAB4A, RAB6A, RAB8A, RAB9B, RAD18, RAD52, RAD54L2, RADX, RAF1, RALA, RALY, RALYL, RANGRF, RASA2, RBBP4, RBM10, RBM15, RBM17, RBM25, RBM39, RBM5, RBMS3, RC3H2, RCL1, REPS1, RFC2, RFC3, RFC4, RGS11, RGS12, RGS5, RIC8A, RIMS2, RIMS3, RIOK3, RMDN3, RND2, RNF10, RNF31, RNF38, RNF44, RNFT1, RNH1, RNPC3, RNPS1, ROBO1, RPAP3, RPL14, RPP21, RPP25, RRAGA, RRM1, RRP7A, RSF1, RSL24D1, RTN3, RUFY2, RUSC1, RYR2, SAP18, SAR1A, SAR1B, SARNP, SAT1, SAT2, SBK1, SCFD1, SCN1A, SCN1B, SCN2A, SCN3A, SCO2, SCRT2, SCYL3, SDE2, SDR16C5, SECISBP2L, SELENOT, SENP6, SERPINF1, SETD6, SEZ6, SF3A2, SF3A3, SF3B4, SFR1, SGF29, SGSM1, SH2B2, SHC3, SIK2, SKI, SKIC2, SKIC3, SKIC8, SKIL, SLC1A4, SLC25A14, SLC37A4, SLIT1, SLX4, SMAD1, SMAD3, SMAD4, SMAD7, SMAP1, SMC2, SMC6, SMG9, SMN1, SNAP91, SNF8, SNPH, SNRK, SNRPA, SNRPD1, SNRPD2, SNRPD3, SNTB2, SNX17, SNX2, SNX25, SOCS6, SOCS7, SON, SORBS3, SORT1, SOX18, SPAG9, SPTBN1, SRC, SRPK1, SRRT, SRSF4, SRSF5, SSX2IP, STAG2, STAT4, STK25, STK3, STK35, STK40, STMN2, STN1, STOX2, STRAP, STT3A, STT3B, STX19, STX1A, STX1B, SUPT4H1, SURF1, SVEP1, SYBU, SYMPK, SYN2, SYNC, SYNE1, SYNJ1, SYNPO, SYT1, SYT11, SYT12, SYT2, SYT7, TACC1, TACC3, TACO1, TACR3, TADA1, TADA3, TAF10, TAF12, TAF13, TAF15, TAF6, TAF7, TAF9, TANC2, TAOK1, TAOK2, TBCC, TBCE, TBCEL, TBCK, TBL2, TCEA1, TDG, TDRD3, TECR, TEFM, TEN1, TENM3, TFE3, TFEB, TGIF2, THOC1, THOC5, THOC7, THOP1, THRA, TIAL1, TIMM23, TJP2, TLK2, TLN2, TMED1, TMOD4, TMTC4, TNIK, TNK2, TNNC1, TNPO2, TOM1, TOMM20, TOP1, TP53BP2, TPM1, TPMT, TPP1, TPT1, TRA2B, TRAF3IP2, TRAF4, TRIM2, TRIM71, TRIM8, TRIM9, TRIO, TRIP12, TRIR, TRIT1, TSNAX, TSTD1, TTYH3, TUFM, TULP4, TXNIP, TYW5, U2AF1, U2SURP, UACA, UBA3, UBE2K, UBE2O, UBE3D, UBL7, UBXN6, UBXN7, UCHL3, UCHL5, UCK1, UCKL1, UCP2, UFD1, UFL1, UFSP2, ULK1, UNG, UNKL, UQCC2, UQCRB, USP18, USPL1, UTP23, UTP3, UTP4, VAPB, VAT1, VAV1, VAV3, VDAC2, VEGFD, VGF, VGLL4, VIPAS39, VMP1, VPS16, VPS25, VPS29, VPS36, VPS41, VPS45, VPS4A, VPS50, VPS53, VSX2, WASL, WBP1, WDFY2, WDR12, WDR20, WDR33, WDR45B, WDR47, WDR59, WDR77, WDR82, WDR91, WIPF2, WNK1, WNK2, WNK3, WNK4, WWC3, WWP1, XAB2, XKR4, XPR1, XRN2, YPEL2, ZC4H2, ZCRB1, ZEB2, ZFHX2, ZFHX3, ZHX1, ZHX2, ZIC3, ZMIZ1, ZW10

Column: 12915_2023_1761_MOESM1_ESM.xlsx-Table_S8-Unnamed_15
Genes (477): ABHD5, ACLY, ACSL1, ADAP1, ADARB1, ADCY2, ADCY8, ADRB1, AGAP3, AGO4, AKAP9, ALDOB, ALG8, AMPD3, ANK1, ANO1, ANO5, ANXA6, AP2M1, AP2S1, AP3M1, APBB2, APOD, ARAP3, ARHGAP45, ARL9, ARRB1, ASAP1, ASAP2, ASH2L, ASIC2, ATF5, ATF6B, ATG9A, ATP9B, AZIN1, B3GALT4, BCL6, BFSP2, BICD1, BRWD3, BTBD3, BTBD7, CABP1, CALB2, CALD1, CAPS2, CBARP, CBX1, CBX7, CCNT1, CCSAP, CD2AP, CD53, CDC42, CDIPT, CDK15, CDK16, CDK17, CDK2, CELA1, CERS5, CHAC2, CHD7, CHMP5, CHST9, CHUK, CIAO2B, CIPC, CISD1, CLIP1, CNIH1, CNIH3, CNTFR, CNTN4, CNTN5, COG1, CPNE4, CPNE5, CPSF6, CPT1A, CPT1C, CRHBP, CRPPA, CRY1, CRY2, CRYAB, CYB5A, DACH2, DDX17, DDX42, DEDD, DHCR7, DHFR, DHX15, DHX58, DHX9, DKK3, DLK1, DLK2, DNM2, DOC2A, DOCK8, DRC4, DRD5, DTX3, DYTN, DZIP1, EGR1, ELF2, EMP3, EMX2, EOMES, EP300, EP400, EPHA7, EPHB1, EPN3, ERBB3, ERCC8, ESYT2, F13A1, FAT1, FAT2, FBXL5, FBXW11, FCHO1, FGGY, FKBP2, FLRT2, FMN1, FOS, FOXP2, FRY, FUT8, FXR1, FZD9, GAB1, GAB3, GALR2, GAS7, GATA3, GDF10, GFRA1, GFRA4, GLRA2, GNA13, GNAQ, GOPC, GORAB, GPC6, GPR180, GPR37, GPR6, GPX3, GRAP, GRIA2, GRIA3, GRIA4, GRIK4, GRIP2, GRM2, GRM8, GRN, GULP1, HCK, HDAC6, HHIP, HIP1R, HK2, HNRNPK, HNRNPL, HPRT1, HSPB1, HSPB7, IDH3A, IFT25, IFT81, ILF3, IMPA1, INF2, INHBB, ISCU, ITPR1, JADE3, JUN, JUND, KANK2, KAT7, KCNB2, KCNF1, KCNH8, KCNJ9, KCNK9, KDM1A, KDM4B, KDM5B, KDM6A, KIF17, KLF2, KLF9, KLHL4, KMT2C, KRT8, KYNU, LAMP1, LDB2, LEMD3, LGI3, LHX2, LIMK1, LIN7A, LIN9, LMF1, LMNB2, LMO3, LMO7, LPAR4, LPIN1, LRCH2, LRFN1, LRFN2, LRFN5, LRP11, LRRN1, LRRN2, LRRN3, MAG, MAGI2, MAGI3, MAML2, MAP6, MCF2L, MCL1, MCTP1, MCU, MDM4, MED30, MEF2A, MERTK, MFNG, MIGA1, MISP, MLH1, MLKL, MMP28, MORC2, MPP4, MRTFB, MSL2, MTCL1, MTSS1, MTSS2, MX1, MXI1, MYH10, MYNN, MYO19, MYO1C, MYO1F, MYORG, MYRF, MYRIP, NACA, NBEA, NCKAP1L, NCOA6, NEBL, NEO1, NET1, NFE2, NFIL3, NFIX, NFKBIA, NGLY1, NLRC3, NMI, NOD2, NPR2, NR1D2, NRG3, NSG1, NTNG1, NUAK1, NUCB1, NUCB2, NUMB, NUP85, NXF1, NXNL2, OLFM3, OS9, OTOF, P2RX7, P2RY1, PACS2, PALM, PAX7, PAX8, PCBP4, PCDH8, PCF11, PDE4D, PDE6D, PDE9A, PDIA3, PDIA6, PEBP1, PER2, PEX5L, PHF20, PHPT1, PI4KB, PIDD1, PIK3R2, PIM2, PLA1A, PLA2R1, PLB1, PLCB1, PLCG2, PLD5, PLIN2, PLK2, PLK4, PLOD2, PLPP1, PMS1, PNOC, PPIA, PRAG1, PROX1, PSIP1, PSME2, PSPC1, PTF1A, PTK2, PTPRC, PTPRF, PTPRS, PTPRU, PURA, PURB, RAB26, RAB6B, RAP1B, RBM15, RELL2, REM2, RERG, RFX7, RGS16, RGS6, RHAG, RHOB, RHOU, RIMS3, RIMS4, RND2, RNGTT, RPGR, RS1, RYR3, SAFB2, SALL3, SAMD8, SASH1, SATB2, SBF1, SCML4, SCN2A, SDK2, SF3B1, SGK3, SGTA, SHC2, SHD, SHOX, SHOX2, SKP2, SLC8B1, SMAD9, SMC2, SMPX, SOCS7, SOX10, SOX14, SOX4, SOX8, SP3, SPECC1, SPHK1, SPI1, SPIN1, SRSF2, SRSF3, SS18L1, ST18, STAB1, STAC, STAC2, STAG1, STAT4, STMN1, STMN4, STOX1, SULF2, SUMO3, SVIL, SYNE1, SYT1, SYT10, TAB2, TACC2, TAF1, TAFA2, TAGAP, TAL1, TANC2, TASOR, TCF12, TEAD1, TELO2, TENM3, TENT4B, TESK1, TFEC, TGFB3, TIAM1, TIMP2, TJP2, TLCD1, TLE4, TMBIM1, TMED2, TMED5, TMED7, TMOD4, TMTC1, TMTC2, TMUB2, TOX2, TOX3, TPCN1, TPRN, TRPC4, TSC1, TSHZ3, TTC31, TULP3, TWF1, U2AF2, UBA1, UBE2I, UCKL1, UCN3, VEGFA, VIP, VLDLR, VPS4B, VPS54, VWC2, WAC, WAS, WASHC1, WDR41, WDR44, WNK1, WNK4, WNT7A, XPR1, XYLT1, ZFPM2, ZIC4, ZNF3, ZNRF1, ZXDC
